Gene lists read by software from the paper's tables and supplementary files (Rummagene). Names were converted to human gene symbols, whatever the organism studied; row order is not kept.

Genes (11): ASCL1, DBH, GAP43, GAPDH, MAP2, OGA, OGT, PHOX2B, PRPH, SYP, TH
Column: fnins-17-1137847.nxml--Primers
Caption: level by taking the percentage of the ratio of 2(−ΔCt). Primers were listed in **Table 1**  RT-qPCR primers used in this studyOGTOGAOgt_mouseOga_mousePHOX2BASCL1THDBHPRPHSYPGAP43MAP2GAPDH

Paper: PMC10203903
